Paper: PMC12350594
Source: Rummagene, which extracts columns of genes from supplementary tables. Genes are given as human symbols even where the study used another organism, and not in the table's order.

Column: 401_2025_2899_MOESM6_ESM.docx-1-Gene
Genes (5): DNAJC7, DCAKD, KCNH4, HAP1, TRPV2

Column: 401_2025_2899_MOESM6_ESM.docx-2-Gene__Symbol
Genes (61): DNAJC1, HSPH1, DNAJC9, DNAJB14, DNAJC5, DNAJB1, DNAJC12, HSPA9, DNAJC16, DNAJA3, HSPB2, DNAJB5, DNAJC7, HSPA5, HSPA14, DNAJC25, IFT25, DNAJB4, DNAJC24, HSPB3, HSPA8, HSPA12B, HSPA4, HSP90B1, DNAJC30, HSPB8, DNAJC13, DNAJC19, DNAJC2, DNAJC15, DNAJA2, DNAJB2, HSPE1, DNAJC21, HSPB1, DNAJC28, HSP90AB1, DNAJC17, DNAJC6, HSPD1, HSPA1B, DNAJA4, HSPA13, HSPA12A, DNAJC4, DNAJC3, DNAJC27, DNAJA1, DNAJC11, HSPA6, DNAJC10, HSPA2, DNAJB6, DNAJB12, DNAJC14, DNAJC8, DNAJB9, HSPA1A, HSP90AA1, DNAJB11, DNAJC18
